Gene lists read by software from the paper's tables and supplementary files (Rummagene). Names were converted to human gene symbols, whatever the organism studied; row order is not kept.

Genes (5): FTCD, GATM, PARK7, PRDX6, VDAC2
Column: supp_M114.044305_mcp.M114.044305-4.xlsx-NAPQI_adducts-Gene_names
Caption: Supplemental Data

Paper: PMC4424408
